Source: Rummagene, which extracts columns of genes from supplementary tables. Genes are given as human symbols even where the study used another organism, and not in the table's order.

Genes (57): KRTDAP, ART3, LRG1, ORM2, GP1BB, RPS6KA2, S100A9, TNC, RAPH1, SAA2, NME1, SOD1, SH3D19, FUBP1, SAA1, CD163, ANTXR2, ADA2, LCP1, CSF1R, CRP, FN1, GP6, GSN, ATP5F1B, MRC1, CHGA, FGA, SH3RF1, HP, UGP2, ITGB3, S100A8, CBLN4, LBP, PSAP, VWF, APOA4, SLIT1, FGB, SERPINA3, ORM1, PSMA1, VCAM1, FCGR3B, HSPB1, SERPINA5, ICAM1, FCGR3A, MARCO, KPRP, CORO1A, ASS1, LUM, PLEK, C9, CENPI
Column: DataSheet2.xlsx-Protein_information-GENE_SYMBOL

Paper: PMC11769985
